Paper: PMC11080694
Source: Rummagene, which extracts columns of genes from supplementary tables. Genes are given as human symbols even where the study used another organism, and not in the table's order.

Column: GHFBB-17-87.nxml-Table_1-Display_name
Genes (6): ALB, CAT, GAPDH, IL6, INS, TNF
